Paper: PMC11855560
Source: Rummagene, which extracts columns of genes from supplementary tables. Genes are given as human symbols even where the study used another organism, and not in the table's order.

Column: genes-16-00173.nxml-Table_4-Gene
Genes (7): MT-ND4 MT-ND6 MT-ND3 MT-CO3 MT-ND4L MT-ND5 MT-CO2

Column: genes-16-00173.nxml-Table_5-Gene
Genes (12): MT-ND5 MT-ND2 MT-ND4 MT-CO3 MT-CO1 MT-ATP6 MT-ND4L MT-ND1 MT-ATP8 MT-ND6 MT-CO2 MT-ND3
